Paper: PMC11457682
Gene lists read by software from the paper's tables and supplementary files (Rummagene). Names were converted to human gene symbols, whatever the organism studied; row order is not kept.

Column: 11_2024_1924_MOESM1_ESM.docx-0-Primers
Genes (7): PIM2, NLRP3, IL6, IL1B, PIM3, MT-CO2, PIM1
